Paper: PMC9329436
Source: Rummagene, which extracts columns of genes from supplementary tables. Genes are given as human symbols even where the study used another organism, and not in the table's order.

Column: 41598_2022_15552_MOESM1_ESM.docx-3-Kinase_Name
Caption: produced by the test compound, relative to a training set of known compounds (Table **S1**)  Supplementary Information
Genes (229): LRRK2, TLK1, DYRK1B, TNK2, MARK4, RPS6KA6, BRSK1, DAPK1, DAPK2, MAPK8, ABL1, NEK6, SRPK3, CHUK, PRKG2, CLK1, EIF2AK3, PAK3, DYRK4, SIK2, MAP3K20, JAK2, EPHA1, PTK6, MAPK3, BLK, MAP2K5, TXK, FRK, CHEK2, MAPK10, STK17A, MAP4K4, BMPR1A, MAP4K5, RPS6KB1, SGK2, CLK2, RPS6KB2, MAP2K7, MYLK, TSSK2, NEK7, MAPKAPK2, ABL2, ITK, DDR2, FGR, VRK1, LCK, DYRK1A, SLK, PRKCG, TTBK2, MKNK1, MAP3K21, FYN, PLK1, BMX, IRAK1, HIPK2, EPHA3, RPS6KA2, TSSK1B, EPHA2, PASK, ROCK2, DYRK2, GRK7, NUAK2, MELK, PHKG1, SGK3, MATK, NEK2, ERBB2, MUSK, MAP3K9, LYN, PAK2, BUB1B, PRKD2, STK3, PHKG2, CAMK2G, MAP3K5, MAP3K2, EPHA7, PDK1, SRPK1, EEF2K, PRKG1, MERTK, JAK3, CDC42BPB, EPHB1, PRKCA, GRK6, GRK2, NEK1, MARK2, MST1R, LIMK2, RPS6KA1, FER, IKBKE, EPHA6, MAPKAPK3, WNK1, TYK2, LIMK1, RET, MAPKAPK5, RIPK2, MAP2K2, SIK3, NEK4, KIT, VRK2, PKMYT1, MST1, STK25, NLK, EIF2AK1, PAK6, LTK, DSTYK, DCLK2, MAP4K2, TEC, STK33, NEK11, PIM2, TEK, IKBKB, CLK4, ERBB4, CAMK2B, STK24, CHEK1, PLK4, MARK1, PAK4, MAP3K11, CAMKK1, CAMK4, CSK, EPHB2, MAP3K3, BRSK2, GRK3, TTBK1, TAOK2, DMPK, STK26, RPS6KA4, PLK2, MYLK3, SGK1, MAPK7, DAPK3, TBK1, TLK2, NEK9, EPHB3, GRK5, SRMS, CAMK2A, MYLK2, MAP2K1, MKNK2, PIM3, FLT3, MAPK15, PBK, CAMKK2, TAOK3, MAP2K4, MAP3K10, PDGFRB, CLK3, RPS6KA3, PLK3, CAMK1D, MINK1, EPHB4, TTK, MARK3, PAK1, EPHA8, STK16, HCK, SIK1, PTK2B, EPHA4, ROS1, HASPIN, PAK5, BTK, TYRO3, WNK3, PRKX, ROCK1, TNK1, CAMK2D, RPS6KA5, EPHA5, CDC42BPA, PKN2, DYRK3, HIPK4, STK39, AXL, SRPK2, WEE1, EIF2AK2, HIPK1, MAPK1, MAPK9, GRK4, HIPK3, FES, PIM1, ZAP70, MET, WNK2, MAP3K1, NUAK1, NEK3
